Paper: PMC5371826
Gene lists read by software from the paper's tables and supplementary files (Rummagene). Names were converted to human gene symbols, whatever the organism studied; row order is not kept.

Column: fimmu-08-00361.nxml--Group
Caption: Twelve cynomolgus macaques were included in the study. All animals were challenged intrarectally with **1**  Virological information for the animals in the studyUninfectedK9K11SIV+ aviraemicK7SIV+ viremicK20K21K23K24K25K26
Genes (7): KRT24, KRT26, KRT7, KRT20, KRT23, KRT25, KRT9
